Source: Rummagene, which extracts columns of genes from supplementary tables. Genes are given as human symbols even where the study used another organism, and not in the table's order.

Genes (100): CDCA5 PLK1 CDK1 PKMYT1 MELK ESPL1 HOXA5 HOXC6 CCT3 HOXC8 HOXD4 RCC1 AURKB CDC25C PAICS CCT5 DTL AURKA HOXA10 RAD54L KIF18B TYMS PRC1 CCNB1 KIFC1 HOXA11 SAPCD2 TEAD4 TEDC2 HOXB3 CEP55 CDCA8 SSRP1 KIF20A HJURP CENPA HOXA13 EXO1 FOXD1 BIRC5 TICRR EN2 KIF2C TRIP13 CCNB2 TUBA1C CDC25A HOXB7 PYCR1 TOP2A CDC45 CCT6A PBK HOXB8 LMNB2 PLAC1 CDCA3 NEK2 KIF23 SP6 RRM2 CDT1 FOXM1 HOXA3 HOXB5 DEPDC1 PHB1 HOXC5 GART HOXA7 CDC20 KIF4A PRAME HOXA6 MYBL2 LRRC59 MCIDAS ZWINT SLC35F2 HOXB6 PIMREG HOXB4 MNX1 C1QL4 HOXC10 HOXD8 BUB1 CDX2 IQGAP3 HOXC13 CDC6 HOXD13 TROAP MCM7 RACGAP1 HOXC9 TPX2 TK1 CCNO KRT18
Column: 40001_2022_979_MOESM2_ESM.xlsx-Sheet1-Unnamed_4
Caption: performed to explore the role of HOXB9. Our findings were shown in Additional file **2**  Additional file 2. Top 100 genes co-expressed with HOXB9

Genes (99): CCNB1 KIF2C HOXA10 HOXC10 TICRR PIMREG TPX2 KIFC1 MCIDAS NEK2 KRT18 TEDC2 CEP55 RCC1 CDT1 MYBL2 EN2 PAICS HOXA6 PLAC1 IQGAP3 DTL TRIP13 HOXA3 RACGAP1 HOXC5 CDC25A CDC45 AURKB CCNO HOXA5 HOXB5 HOXD4 HJURP LMNB2 ZWINT SAPCD2 CDCA8 HOXA13 TEAD4 CCT6A PRAME HOXA11 RAD54L LRRC59 HOXB6 PHB1 TOP2A CDK1 TROAP FOXD1 TK1 HOXB8 CDC6 BUB1 EXO1 HOXD13 CDX2 MELK PKMYT1 MNX1 CCNB2 SLC35F2 RRM2 KIF20A CDCA3 HOXB7 CCT5 CCT3 PBK DEPDC1 HOXC6 PYCR1 SSRP1 TYMS TUBA1C FOXM1 HOXB3 KIF23 ESPL1 KIF4A CDCA5 C1QL4 HOXD8 SP6 CDC20 GART KIF18B PRC1 HOXC13 HOXB4 HOXC9 BIRC5 HOXA7 CDC25C HOXC8 PLK1 MCM7 CENPA
Column: 40001_2022_979_MOESM2_ESM.xlsx-Sheet3-AURKA
Caption: performed to explore the role of HOXB9. Our findings were shown in Additional file **2**  Additional file 2. Top 100 genes co-expressed with HOXB9

Paper: PMC9936693
